Paper: PMC5882830
Source: Rummagene, which extracts columns of genes from supplementary tables. Genes are given as human symbols even where the study used another organism, and not in the table's order.

Column: fnins-12-00200.nxml--Primer
Caption: progenitors and neurogenesis. Further, pNF-κB p65+IR was positively correlated with expression of cleaved caspase **3**  Effect of adolescent intermittent ethanol (AIE) and/or exercise on expression of neuroimmune signaling genes in the adult brain (P80)HMGB1TNFαMCP-1TLR4IL-4IL-10TGFβIκBα
Genes (13): CCL2 HMGB1 IL10 IL4 TLR1 TLR2 TLR3 TLR4 TLR5 TLR6 TLR7 TLR8 TLR9

Column: fnins-12-00200.nxml--Gene
Genes (5): CCL2 HMGB1 IL10 IL4 TLR4
